Paper: PMC12552381
Gene lists read by software from the paper's tables and supplementary files (Rummagene). Names were converted to human gene symbols, whatever the organism studied; row order is not kept.

Column: 277_2025_Article_6536.nxml-Table_1-Gene
Genes (7): ETV6, FANCD2, HYOU1, NAF1, RPL11, UNC13D, USB1
